Paper: PMC4016503
Gene lists read by software from the paper's tables and supplementary files (Rummagene). Names were converted to human gene symbols, whatever the organism studied; row order is not kept.

Column: 1750-1172-8-148.nxml--Gene
Caption: The genotype was known for 49/80 patients (see Table **2**)  List of mutations (nucleotidic or amino acid change depending on the patients) for patients diagnosed with PA, MMA and IVA and neurological evaluationPCCAPCCBMMAAMMABMUTIVD
Genes (6): IVD, MMAA, MMAB, MMUT, PCCA, PCCB
